Paper: PMC9033301 (part 1 of 3)
Gene lists read by software from the paper's tables and supplementary files (Rummagene). Names were converted to human gene symbols, whatever the organism studied; row order is not kept.

Column: elife-76100-fig7-data1.xlsx-F117A_vs_I216E-Gene_Symbol; elife-76100-data3.xlsx-F117A_vs_I216E-Gene_Symbol
Caption: Tandem mass tagging proteomics analysis of WT, UCH37KO and UCH37 mutants (F117A or I216E) transduced cells
Genes (1969): SART1, SCAF4, SAFB2, SEC31A, RPL10, ACIN1, HAGH, H2BC26, UQCRH, LRRC47, RAB8A, MVK, EIF3C, TXNDC17, PSMC4, SPC24, CLPP, UCHL3, TRIM25, ATP6V1A, TOMM20, RPS2, VAPA, NCKAP1, EMD, AKR7A2, EDF1, POLR2C, IDI1, PRMT5, CNN3, TSFM, DNTTIP2, PTRH2, DDX17, MRPS23, PSMG1, DBNL, PWP2, BCCIP, RPS26, NUDCD3, XRCC5, ACTR1B, DCP1A, DRG2, SEPTIN11, AKAP8, PFDN6, NUDCD1, APMAP, PSMB1, ATXN10, PAF1, OTUB1, CYRIB, YWHAH, PABPC1, CHLSN, MYBBP1A, ACTB, PRMT1, XPO7, RCN1, AHNAK, CMPK1, SUPT6H, SH3BGRL, DTYMK, EIF5, HNRNPA1, AIMP1, LSM14B, POLR2G, MCM2, NOP56, RNF20, RPL18A, RPRD1A, METAP2, PTRHD1, ZYX, SAAL1, NUCKS1, CPT2, KPNA1, RSU1, PSMD4, SUMO2, ATP5MC1, CADM1, ATP5MK, RPS3, UQCRFS1, PPIB, SRSF1, BCLAF1, SUCLG2, HSPBP1, ANKHD1, PPP1CC, MRPS31, TWF1, COPS8, RPS13, EPPK1, DNAJC5, GNB1, ATP6V1D, NAP1L1, EIF2A, STIP1, SMU1, MDN1, WDHD1, PRDX5, MTHFD1, NOC3L, GEMIN5, CIAO2B, NAXE, VPS25, ITGB1, DDX42, HINT2, RRP9, NUFIP2, IGF2BP3, MRTO4, HELLS, SCOC, NMT1, NDRG1, CHRAC1, PRPF6, ZC3H11A, PSMD13, DCAF16, PCYOX1, DDX1, CUTA, JUP, LONP1, CNOT1, NLN, SAMM50, CIRBP, NRDC, SCFD1, ME2, PPIL1, COPB2, VPS29, G6PD, RPA2, OAT, CHD4, EIF2S3, CALD1, PSMD8, PDCD11, AAR2, PSMA7, STRN, PLOD1, DCPH1, CDH2, NHERF1, DSTN, DBN1, SYNCRIP, GARS1, AP2M1, CCT5, PPID, NARS1, NUP210, DNM2, RPL32, CCT3, NCBP2, PTMS, YWHAG, DDB1, BZW2, SNX6, ZBTB40, YBX3, PHF5A, UBA6, UTP4, DBI, ARF3, NDUFV2, ATP5F1C, CNN2, CCT8, NOP2, EWSR1, CDKN2A, PGD, TRAPPC3, HMBS, ELOC, NT5C, COPS5, AK1, CHMP4B, ZC3HAV1, DEK, ENSA, ACAT1, TSLIG3B, HBS1L, UQCR10, UBE2M, NUDT21, NUP54, SERBP1, ZRANB2, ATP5MF-PTCD1, TUBB6, RBM8A, RPS20, ASH2L, KCTD12, FLNB, SPECC1, ADRM1, HNRNPC, SFXN1, CCDC86, AP2S1, LMNB2, YWHAE, ANKLE2, TYMS, VAT1, RNF40, CSTF2, RHOA, COX5A, RGS10, PHB2, CLTC, COPA, AP1B1, MCM6, GIPC1, RPRD1B, TXN, SLC1A5, TUBB, LMAN1, CORO1C, PFN1, NAA10, VTA1, CDK5, WDR75, PFDN5, H1-3, EMC2, CBFB, NCOA5, ARFIP2, AIMP2, PLEC, HSPA5, GSTP1, NAA50, GNAI3, SLIRP, YBX1, PDCL3, MICOS13, XRCC6, NAMPT, RSF1, GSTM3, TRA2B, NANS, ENY2, LSM6, MTX2, DDX6, UBE2S, RBM26, CPOX, BRAT1, GINS1, DNAJC9, MT-CO2, TPD52L2, CBX1, DHFR, TARDBP, HINT1, SF3A3, M6PR, C19orf25, ABCF2, ZW10, PHPT1, SMS, MYH10, TBCA, WDR12, NDUFS7, RAN, TMA7, PPIL4, PCMT1, DYNLL1, NOL6, RWDD1, KTN1, MDC1, PALLD, MRPS9, KPNA2, TRMT10C, GSTM2, GRPEL1, GNA11, SLK, PITPNA, SNRPD2, NUP93, SF3B6, YLPM1, TPM1, PARK7, HUWE1, HCCS, YWHAZ, NUP214, COA7, MACROH2A1, GTPBP4, MCM3, SCRN1, CLASP1, PSMD7, POLR2E, CKAP5, SOAT1, EIF2B2, WDR6, UMPS, RPS24, SNRPD1, EIF2D, KIF2A, HMGA1, RALY, TRMT112, SLFN11, ENOPH1, MSH2, URM1, WDR36, GIGYF2, EIF3J, SORT1, FXR1, SLC3A2, USP5, MYL12B, RPS27, SLC16A1, BAG2, CKS1B, CPSF7, ACOT13, DFFA, BIRC6, CNDP2, SNRPD3, ANXA1, RBM17, SNRNP70, SF3A1, ATAD3A, PAIP1, KIFBP, PPP2R1A, NME1-NME2, HSPA14, HMGN4, DYNLL2, PPT2, TOMM40, BRD2, MAP2K1, FLAD1, CTBP2, ACTN4, VAMP3, COPS9, SUCLG1, EIF5A, ZNF326, REEP5, SF3B2, SMARCC1, DNAJB11, HNRNPU, ATP5PD, MDH1, PSME3, RPLP0, DDX5, RAVER1, DYNLRB2, SNX5, SYAP1, EIF4E, VRK1, UCHL1, LIMS1, COX17, MALSU1, DPYSL5, HMGN3, ARL6IP5, SBDS, SRP54, VPS4A, SNRPA, CCAR1, PSMD10, SUPT16H, TRA2A, RPS11, GSS, LDHA, NAPA, ARCN1, COPB1, EIF4G2, ZC3H15, TCERG1, PSMA4, SF3B5, TCEA1, MRPS7, FBL, EXOSC4, SMC3, ARHGDIA, IPO4, PDS5A, SOD2, CSTB, COA4, FDPS, TNPO3, UBR4, SCAMP2, HDAC2, GALK1, AP2B1, GRHPR, FKBP10, DLD, FXR2, PITHD1, PPP1R7, SAE1, ACACA, ATP5F1D, VDAC2, MARCKSL1, RTCB, FIS1, HCFC1, DDX18, CIP2A, ATP5F1B, RARS1, RELA, RPA3, CCT2, NRGN, PNN, PRDX3, PIN4, NDUFS8, ABCD3, EEA1, CAPZA1, PEPD, GMPS, ATP5IF1, TCAF1, GSN, RBM3, TMEM205, PA2G4, TBL3, PRPF40A, COPE, NUP85, NME1, RCC1, PEBP1, ECPAS, PEDS1-UBE2V1, UBE2O, U2SURP, TUBA1B, DNAJA2, GMFB, AKR1B1, NSUN4, EPB41L3, PRPS1, GOT1, PPM1G, GSPT1, CLIC4, LSM7, MTR, ERO1A, CDV3, DPP3, ATXN2L, LSM3, PSMC2, MRRF, HMGN2, UROD, CNBP, AP3B1, NIFK, HSD17B4, NUTF2, CDC42, RBM22, HYPK, CA2, MRPL40, EIF4A3, IQGAP1, CHMP5, PRPF8, RPS12, PPP1CA, RPL13A, PPIC, TXNRD1, ANXA7, ERGIC3, WTAP, ACAT2, TRMT1L, RRM1, TUBB3, CLTB, HNRNPA0, ZMAT2, PPA2, SF3A2, POLR2L, SNRPB2, VPS26A, CRYZ, MAD2L1, MCRIP1, CWF19L1, FMR1, AHSG, THOP1, EHMT2, NIT2, MCTS1, CCDC47, EZR, RANBP2, NDUFS1, IDH3A, TMOD2, MCCC2, MFAP1, NUB1, FKBP3, ATP1A1, IGF2BP1, ACBD3, RPS29, ITPA, COX6B1, ILKAP, UBE2N, MANF, RACK1, PGAM5, CWC15, MYH14, PSMA6, ASCC2, TXNL1, EIF4H, PRRC2B, EPB41, RETREG3, DPYSL2, ETFB, LSM2, TOP1, CAT, KGD4, TIMM50, TOMM6, VIM, IPO5, CS, TMSB15B, IFT25, RUVBL2, EIF1AX, GFM1, FAM162A, RAC1, HSP90AA1, BCAS2, STXBP3, UBXN7, RPS3A, JPT1, ZMYM4, NUP37, NCBP1, RPL9, HDLBP, ANXA5, BOLA2, PSMG4, BZW1, CD2AP, RABGGTB, API5, AHCY, RPL35, ASCC3, SLC29A1, MID1, POR, CARHSP1, RPL18, EIF3B, RCC2, PRPF4, DNAJA1, FUBP3, CLTA, MMUT, ACOT7, FAHD2A, RNPS1, MAGOH, PSMC6, DNAJB1, DCTPP1, HM13, RANBP3, PYCR2, GNB2, SNRNP40, TARS1, NDUFV3, OSBPL11, DSP, MTAP, SRSF9, NONO, CYB5R3, MOB1B, PPP1R12A, ERC1, MRPL24, JPT2, HSPA4, GLRX5, PGM1, SRM, BASP1, STT3B, RAB5C, RBM4, RABL6, MAT2A, CAD, CHD1, ENO2, HNRNPLL, ME1, PYM1, SETD7, PGP, CHCHD3, BCAT2, SCAMP3, MRPS17, GTF3C1, ISOC1, MMS19, CBX5, PARVA, STK26, EDC3, RAB14, NELFA, GAR1, IDE, SMARCA4, AGK, TAF15, WDR1, CCAR2, TUBA1C, HEXIM1, PUDP, CSNK2A1, CHCHD2, RAB21, ABHD10, PTBP1, DDT, BUD23, U2AF2, PAPOLA, EIF3K, UCHL5, AMOT, TIMM8A, HEBP1, ADAR, TMEM109, TSR1, CEP170, TPP2, IPO9, DNAAF5, INTS3, CD59, VCP, NPLOC4, ADH5, SYMPK, UBQLN1, COX4I1, OLA1, RFC5, RPL14, TSG101, AGPS, TK1, RAB10, NAT10, DNAJA3, ZNF638, DCTN3, NCDN, RPL26, TP53, RAE1, DARS1, COPS7B, MAPRE1, RHEB, HNRNPK, SPAG9, HNRNPDL, EPRS1, CRTAP, H2AZ2, FASN, ZNF570, PSME1, MARS1, SCP2, MAGED2, HSPH1, SHMT1, SON, PLCG1, RPL36A, MYL6, RPL4, LRRC40, TECR, TIMM13, ASNS, ANP32A, RPS5, RBMX, PURA, ABCE1, ZPR1, H1-4, TMED10, PSMB7, P4HB, PYCR1, RPLP2, MATR3, PRPS2, HDDC2, SAMHD1, WBP11, PRKAR2A, PKM, ATP6V1C1, NDUFS6, IMMT, ETFA, PSIP1, ARFGAP1, EMC8, PRPSAP2, DDX39B, RPL36, GTF3C4, ERP29, CLN6, CAPNS1, HNRNPF, DYNC1H1, CDK2, DDX52, RPL23, CDC37, COPS4, RPL10A, ADD1, TCEAL4, YWHAQ, QARS1, RPL38, RPL27A, RPL3, RPS6KA3, RPS16, PRDX2, NOVA2, AKAP12, GLRX3, KPNB1, WARS1, RPS10, TSNAX, PPIH, CDKL5, EYA3, PSMD11, PITRM1, SKIC8, DCXR, XPO1, NUMA1, ECHDC1, UQCRC1, LARP1, COX7A2, EEF1D, PLRG1, HNRNPH2, ACTR3, RAD23B, SART3, TIMCC, MYH9, CTSD, LRPPRC, EIF3M, SRSF5, PFDN4, ARPC4, LZIC, TKT, HDGFL2, NEFM, ABI1, SEC63, RAB1A, SNW1, NAE1, ANXA11, GALNT2, TUBB2A, ARMC6, LAGE3, BYSL, NLE1, LDHB, RPS6, FKBP5, NDRG3, CAPRIN1, MYDGF, RPS15, PPP2R1B, OCIAD1, SRPK1, ARRB2, PSMD9, ATP6V0D1, CASP3, PSMA1, PCBP1, SOD1, DPYSL3, RRM2, DIAPH1, NOC4L, THUMPD1, HSPA1B, TLN1, USP9X, SRP9, DHX30, EIF4B, TBCD, PSAP, DDX23, GCN1, HNRNPM, CDK4, RPL17, PMPCB, HEBP2, RPS28, STAT1, NAA15, NUP133, HEATR3, HSPA8, PSMD3, CUL3, PCNA, NDUFB6, IPO11, EFHD2, ACADM, CSNK1A1, GLA, NACA, PGRMC1, UBE2V2, ERH, HNRNPH3, SF1, ESYT1, NOLC1, FEN1, MSI2, PDCD6, SRRM2, SLC39A14, MYG1, RBM14, RECQL, KPNA4, RPF1, CSNK2A2, TALDO1, EIF5B, ELOB, CALU, ATP6V1H, TOP2A, HECTD1, RRP1, LRRC59, CCT4, REXO4, RNF214, CNOT3, DDX47, CLIC1, SNX2, RAP1A, SEPTIN2, SF3B4, HNRNPD, IARS2, TAX1BP3, TOMM34, RBM12B, FERMT2, POLDIP2, NDUFAF2, CDK5RAP3, PFDN1, ALDH7A1, DNPH1, AP2A2, GNPDA1, KDELR2, EIF6, SAR1A, WDR43, HNRNPA3, SFPQ, SNRPA1, TIPRL, TTLL12, FHL1, DHX15, RPL12, CPNE1, CSNK2B, VAPB, NUP58, CD99, EPB41L2, RPL22, HSPD1, SNRPB, SMNDC1, MRPL28, SRRM1, VBP1, CSRP2, TF, UBAP2L, LAS1L, TSN, MCM5, MARCKS, RPL15, SH3BGRL3, PRKAG1, CFL2, MAPRE2, NUDC, TBCB, GET4, WDR77, GRWD1, FUBP1, GEMIN4, MAZ, RPL7A, NBN, SLC25A11, ATP5PO, SEC24C, NUDT5, MRPS5, MIF, GOLPH3L, CREB1, UQCRB, CDK1, HPF1, PRKAR1A, HMGB1, CALM3, SPTAN1, NXN, RAB13, NDUFC2, ENAH, MRPL44, NUP155, POLR1C, DRAP1, PDLIM1, SLC25A4, UBR5, TPT1, LIG3, TIGAR, ZC3H4, RAD23A, PCBP2, SKP1, C8orf33, PYGB, CISD2, PPP6R3, TFRC, RAB1B, DUSP3, RAB35, SURF6, NELFB, MCM4, SUGT1, LUC7L2, SMYD5, ACTR1A, COMMD1, MRPL1, SLC25A5, H3-4, SMC4, HSP90AB1, VDAC3, SERF2, ANP32E, GOT2, SRP72, PPT1, PGM2, NUP153, RBM10, KLC1, NCAPG, FARSB, CRKL, NDUFB11, GRIN2D, GAPDH, GLOD4, EDC4, SEPHS1, NOSIP, FAM91A1, SUMO3, STUB1, CCDC124, DKC1, RPS27A, SARS1, SHTN1, PARP1, CAPN2, YWHAB, MAP4, RPL28, RTRAF, SAP18, SSBP1, RANGAP1, DDAH1, CSE1L, NEFL, SEC23A, SLC25A3, RPN1, THOC3, DIABLO, NUP88, UAP1, ACAA2, ATP6V1E1, UBFD1, CTNNA1, ARHGAP17, PSMB4, CAND1, PBK, NAP1L4, TUBB4B, STX12, CLPB, RABGAP1L, USO1, SRP19, PDAP1, S100A10, TRIP13, CHCHD4, GATAD2B, PFKP, AKAP1, PSMF1, RNF138, AFDN, GSR, HNRNPL, RTN3, RPS15A, GDI2, EML4, CCT7, GSK3A, FASTKD4, PDHB, DNAJC7, COPS2, PFKL, BLMH, EIF1, PREP, PDXK, PTPA, PSMB3, SUPT5H, MTPAP, EIF3A, RPL35A, PRDX4, NKRF, OXSR1, ADISSP, GPX1, PNPT1, FAF2, HMGB3, LAMTOR2, PYCR3, SRSF3, GSK3B, ACLY, CNP, LARP4B, CUL1, PTMA, TXLNA, NME4, HSDL2, AIFM1, CPNE3, ERLIN2, SSR4, SPART, PDCD6IP, TRAP1, NSMCE4A, BTF3L4, MRPL11, CARS1, ADI1, FAF1, IDH1, AHSA1, NUBP2, TMSB10, COX7C, DNAJC2, HSPA9, PPP1R8, SND1, SEC61A1, HMGCS1, SNU13, DDX21, DLST, IDH3B, GADD45GIP1, EIF3I, THYN1, CAP1, H2AX, LMNB1, SAFB, DCPS, RPL37A, SGTA, SPECC1L, ECHS1, SIRT1, ATP2A2, DHX9, NOC2L, PICALM, PAFAH1B3, MCMBP, ALDOC, SNRPC, YTHDF2, DDX3X, IMPA1, SERPINH1, HADHB, CYC1, RDX, RPL5, EXOSC7, CPSF6, PSMB5, AHCYL1, PSMA2, PRKACA, C11orf98, HEATR1, PGK1, ENO1, HDAC1, RFC2, TPM3, HNRNPR, VPS35, SNRNP200, CAST, PAFAH1B2, PPME1, VCL, RANBP1, DLAT, UGP2, ADSL, CHTOP, FIP1L1, GTF2I, IARS1, ARF5, PLIN3, MRFAP1, TCOF1, NT5DC1, PSMD2, CFL1, MYO6, RPL19, RNPEP, PTGES3, EIF3E, PTBP2, NUP107, MLST8, AP3D1, KHDRBS1, PUM1, COX5B, LANCL2, APRT, ERP44, LSM8, HADHA, TRIR, PSMA3, LAP3, EEF1G, STT3A, USP14, SDHA, MRPS27, COMMD4, MRPL12, ACP1, SRRT, TACC3, SEC61B, MAT2B, PFDN2, TIMM44, ADK, C1QBP, EIF2B1, RPAP3, ATP6V1G1, LYRM2, EIF3F, RBM25, PM20D2, MMAB, IDH2, RAB11A, CMSS1, NTPCR, DARS2, PFKM, ANP32B, HSD17B10, TUBB2B, PSMB6, NSUN2, POLDIP3, UBE2E1, ELAC2, SZRD1, FUNDC1, PPA1, EIF2B3, SRSF7, FLII, PCNP, LETM1, NHP2, SEC13, SRSF4, CTPS2, CSDE1, PSMC5, UPF1, HGH1, CBR1, NUP98, MTCH2, SF3B3, DDOST, TTC4, ANAPC7, PHB1, RPS21, TPR, MAP1B, GSTK1, UBE2C, CTNNBL1, NUCB2, MSH6, LRPAP1, DNAJC8, RPL37, BAG6, SF3B1, IMPDH2, PNP, SEPTIN9, RRP1B, HLA-B, FANCI, NUP160, UBA2, ATG3, GNL3, EIF3L, FUS, ARL2, TIMM8B, PACSIN2, HDGF, GABPA, RPA1, NEDD8-MDP1, SH3GLB1, TFAM, ALB, APPL1, CHORDC1, TOMM22, SMARCE1, NDUFS3, TES, ZNF428, UBA5, HLA-A, ALKBH5, LSM14A, RPL8, CKMT1A, NUP62, ATP6V1B2, ATP5F1A, ECI1, UNC45A, COMMD9, RRBP1, MIX23, P3H1, GAPVD1, MRPS10, PDLIM5, CORO1B, USP39, HPRT1, YARS2, MPST, G3BP2, ZMPSTE24, LASP1, MCM7, AK4, HARS1, SMC1A, TUFM, DYNC1I2, UFD1, EIF4A2, IGBP1, BUB3, RBM12, ARL3, MDH2, BUD31, SRI, LTA4H, BAG3, H4C1, H1-10, SHMT2, NCAPH, EIF3H, TBC1D15, ARHGAP1, GM2A, MPI, RPL23A, MTHFD1L, ALDH2, ZNRD2, PIH1D1, GART, PDIA3, GORASP2, PRCC, HGS, DDX39A, DIS3, SDHB, IPO8, BID, WNK1, ATP5PB, DDX46, RRS1, CTTN, STRAP, PAIP2, USP11, ABT1, ACAD9, CBX3, CPSF1, EFTUD2, POLR2H, LSM12, NPM3, SRPRA, BRD3, C9orf78, COPZ1, ADD3, WASHC2A, DDI2, DHX36, SET, BABAM1, ELP1, ESYT2, HNRNPAB, PRPF31, U2AF1, METAP1, PABPN1, PPIF, COPG2, EEF2, PEX19, DSG2, FH, NELFE, RPS18, SPTBN1, CLINT1, HSPE1, RPL39, MTREX, PRDX6, LYPLA1, ARPP19, MRPS15, NUP50, HNRNPH1, PAK2, HMGB2, PCBD1, C1orf35, NUCLEOLIN, PGLS, SPCS1, PSPC1, NDUFA5, KRI1, LSM4, PFAS, GINS4, DR1, SRPRB, MRPS25, CDC20, CLUH, PMPCA, TXLNG, POLR2B, XRN2, DHX16, TOMM7, ADSS2, EHD1, RPS25, DENR, CTPS1, KHSRP, SLC25A13, COTL1, SMC2, CMBL, PPP2R2A, CALR, RPS4X, SPR, SSB, PRPF19, GFPT1, PPWD1, HADH, PSAT1, PKN2, NOP14, UQCRQ, APEX1, COXFA4, G3BP1, PSMD6, PITPNB, ALDH3A2, AAMDC, GCSH, RPS14, UNG, TCP1, FSCN1, RAB2A, NPEPPS, EMG1, SNRPE, HP1BP3, BTF3, ATP1B3, NDUFB4, NSF, ARFGAP2, FARSA, PPP1R14B, S100A11, NOP58, MSN, RPL24, CANX, IGF2R, NOL11, BANF1, PSMB2, PSMD12, VARS1, STMN1, PSMC3, SNX3, MAPKAPK3, CUL5, TTK, TMED1, RAB3GAP1, GANAB, SLC25A24, ACTG1, MRPL19, DDX19A, PRRC2C, HTATSF1, USP48, ACTN1, HAT1, KRR1, SRSF11, EBNA1BP2, CACYBP, SEPTIN7, ATIC, ILF2, SRSF2, PLS3, TPI1, DDX27, MRPS22, TAGLN2, RRP12, RALA, RPLP1, ARPC2, ALDH9A1, HSBP1, DCTN2, SH3GL1, RNASEH2A, EEF1A1, LIG1, IK, PPAT, PPP4R3A, ATP6V0A1, PQBP1, PIP4K2C, MRPL37, RAB7A, EIF3D, NFU1, ACTR10, CTNNB1, SUMO1, CAPZA2, RO60, BCAP31, PSMA5, CYB5A, PHAX, POLR2I, PDIA4, HSPA2, CAPN1, ALYREF, COA6, CDKN2AIP, FAM50A, ATP5ME, EEF1B2, PDCD5, EIF4A1, PSMC1, UBTF, ACO2, FTSJ3, PGM3, PRKDC, ECH1, ALDH18A1, ANXA2, PUF60, RPN2, SCD, TIMM23, RPL7, MRPL23, DYNC1LI1, XPO5, ILK, ARF4, LARS1, ETF1, HDHD5, FAU, GPS1, RPL31, SRSF10, SYNGR2, UBE2L3, RUVBL1, MRPL48, RPL34, S100A13, LMNA, ACTL6A, PPIA, RPL27, UBE2Z, AAMP, TOMM70, RMDN1, CIAPIN1, NASP, NOL9, ANXA6, RPS9, PIN1, SMARCA5, ATP5PF, FABP5, FKBP1A, SEC23IP, USP7, PSMG3, CGGBP1, HK1, TMED9, PDIA6, POLE4, NUP205, HNRNPA2B1, CHMP2B, PTPN11, HMGN1, VDAC1, UBA3, TXNDC12, TP53BP1, LMAN2, ABCF1, ISYNA1, ILF3, HSPE1-MOB4, RPL30, RPS8, MBD3, RPS19, RPS7, AASDHPPT, CKAP4, ANKFY1, KIF5B, RBBP4, ELP3, COPG1, EIF3G, TFG, TTC1, PSMD1, QDPR, CD81, MRPL46, AK2, PPP5C, ACTA1, LIMA1, TUBG1, ST13, YARS1, BLVRA, GNG5, AIP, WDR11, SSRP1, RBM39, ARL1, ARPC3, DAZAP1, EXOSC3, NUP43, HSPA1L, AP1M1, CD2BP2, EEF1A2, NKAP, ARFIP1, ELAVL1, DRG1, CCT6A, CTNND1, POLR2D, TIMM9, RNH1, FLNA, RAD21, RAD50, LYAR, TOMM5, IRF2BP2, AARS1, STAG2, CDC5L, ACADSB, NDUFAB1, NPC2, GLYR1, TXNDC5, TBCE, APIP, MTPN, SRP14, CLNS1A, HSPA4L, GPI, CELF1, EIF2S2, SLC38A2, MTA2, EIF2S1, UHRF1, ATOX1, GRB2, NPM1, CETN2, MAPK1, BSG, UQCRC2, PLCH1, UBE2K, HSP90B1, TMPO, FKBP4, IPO7, RPL29, RFC4, PAFAH1B1, RPS23, PRKCSH, BOD1L1, HYOU1, QKI, SERPINB6, GSTO1, NHLRC2, SRP68, SCRIB, ALDOA, SARS2, ACTR2, MRE11, POLE3, TRIM28, HNRNPUL1, STX7, UBXN1, PPP2CA, COPS6, FKBP2, CDK12, EIF4G1, GLUD1, RPL11, PELP1, CAPZB, PGAM1, CASP7, UBA1, DNM1L, DTD1, RPL21, RSL1D1, PSMD14, CKB, COPS7A, DUT, SEPSECS, RPSA, ZNF207, KARS1, GBF1, COPS3, SDE2, SEC22B, PAICS, PDHA1, PES1, STAU1, SUB1, LAMTOR5, IRS4, NCAPD2, STOML2, MESD, THRAP3, ACSL4, CMTR1, DCTN1, HACD3, PYGL, BOP1, ECD, KPNA3, RPL6, TNPO1, TPM4, RBBP7, PSME2, COA3, H1-2, TCEAL3, FDFT1, GALM, SNRPG, GLO1, LUC7L3, GPATCH4, ESD, HTRA2, RAB11B, PPP6C, EPS15L1, NOB1, RPL13, GNAS, ELP2, ATAD3B, NSFL1C, RCN2, CYCS, CHERP, PHGDH, PABPC4, PRDX1, PRRC2A
